Source: Rummagene, which extracts columns of genes from supplementary tables. Genes are given as human symbols even where the study used another organism, and not in the table's order.

Genes (274): FAHD1, SLC7A6, CCND2, EFNB3, SPIN2B, EEF2, ASB12, ZKSCAN2, L1CAM, C2CD2L, RASGRP2, TOLLIP, CCDC157, SLC38A6, PTHLH, ATP1A3, ADAMTS8, JKAMP, ZNF845, SLC6A15, C17orf107, ASMTL, TNFSF9, GLS2, APP, PPP1R9B, CDK17, RASSF7, DACT3, PEAK1, SLC9A7, RNPS1, SNAP25, H2AJ, ASS1, CCDC34, KCNB1, PDHX, PDXK, PNMA3, NTN4, RANGRF, FBXO27, TRPM2, CELF5, MZT1, RMC1, SVOP, ATRNL1, DCAF11, ADPRM, CSNK1G2, ECD, TMUB2, MEIOB, NSDHL, HAPSTR1, C2CD4C, UBL4A, BAG5, TMEM97, AP1S2, LRFN3, ST3GAL2, JAG2, MMP17, CARMIL3, TGFBR3L, CCNP, VPS26B, RPUSD4, ZNF329, CABYR, RAB9B, APPBP2, ZNF77, OPA3, POLR3E, CEMIP, ZNF512B, MN1, NTHL1, PDK3, RCVRN, GAS6, ASXL3, IL11, URB1, SGSM2, TBC1D25, RPH3AL, ZFP91, NEURL4, SHISA9, DUT, SLC39A6, MACROD2, CHAC1, BCL7A, PLEKHD1, LMTK3, NT5DC3, NPIPB12, EARS2, G6PD, REX1BD, WDR76, PLK5, TRIP11, GLTPD2, PPP2R1A, BRMS1L, FKRP, DENR, PPP1CA, ZNF653, HSDL1, KCNC1, MPP3, TESMIN, PDE4A, B9D1, DAAM1, KCNG1, SLC9A5, CRYM, BOLA2, KCNA1, MED21, LASP1, GNB1L, DLEU7, C16orf95, NEUROD2, ENDOV, HPS4, ZNF821, INA, SLC2A3, CREB3L3, PRR19, NEURL1, EBP, ALKBH1, USP22, NUMBL, SLC16A7, SFXN3, HDHD2, DAGLA, ASB16, POU6F1, PRMT7, NUDT4, BEAN1, CACNA1H, COX11, HDIP1, ORC6, AACS, PTGES3, SPNS2, GGA3, CDT1, RHOF, USP47, CHRDL2, MAP2K1, PGS1, SLC25A15, PARPBP, UNC79, ICAM5, ZNF682, CD6, DDX3Y, SLC16A2, COL6A1, SHD, SMG8, VPS33B, AZU1, USP31, TTC39C, ALKBH5, B3GNT4, SMARCA1, TM9SF2, DEDD2, CAMK2G, ZFY, KREMEN2, DNAAF9, TBCD, CES5A, ZNF772, SCN3B, IPO7, NACC1, LSM14B, BCL2L10, HRH3, CDHR1, BABAM1, FBH1, GRIA3, TFE3, GLT8D2, TNPO2, MUC6, IL34, GCAT, CDH22, OGFOD1, FGF8, NKRF, PSMD7, SLC35E1, GARIN5A, CCNE1, ACTR5, CCDC87, PITPNM2, PLPPR3, MAPK6, ZDHHC24, SNAPC2, VPS53, DBNDD1, ZNF213, SSTR2, SIPA1L3, CLPTM1, ZNF324, AP3B2, ATP2A2, PSPN, RALBP1, SPTBN4, BFSP1, DEGS2, GLYR1, RIMS4, WDR44, ZNF529, CTR9, DENND5B, RASD2, YWHAH, SF3B2, NIPA2, ADARB1, ZNF180, FMNL1, C12orf75, PCSK2, TBC1D10C, HOMER2, COPS2, KPNA3, ZFR2, ADISSP, MIS18A, ADRA1D, ZW10, CPNE7, NDUFAF5, CCDC184, SRP54, WIPF2, KCNJ1, CAMKK1, KANSL2, EEF1A2
Column: elife-70779-fig8-data2.xlsx-Raw_enrichment_results-Unnamed_632
Caption: of the adjusted p-value of each term. See also Figure 8—source data 1 and **Figure 8—source data 2**  Enrichment results of the genes in the consensus module (colored ‘turquoise’)

Genes (273): TBC1D10C, DNAJA4, HOMER2, SV2B, MAP4K2, GNB5, CACNB3, CTSF, THYN1, PGAP3, RAB26, GEMIN7, ZFP64, SAMD10, ZNF549, MINK1, COPS2, BCL7A, CANT1, ZBTB45, RAI2, TRIM69, PTGES3, PVR, MIEF2, PCSK2, UBE3B, NUDT14, PACS1, MED16, AP3M1, PPP1R13B, NDUFAF5, SARM1, CHD3, SBNO1, RTN1, QTGAL, PTPRT, ITIH2, GMPR2, LCTL, GLG1, VWCE, MCOLN1, TSHZ3, ZGLP1, FSD1, DDX3Y, SLC35E4, PRRT2, MEAK7, MYADM, DENR, ZNF526, ELAC2, CTXN1, KISS1R, DNAJC9, NPM3, DTWD1, CDC6, RFPL2, DLEU7, JKAMP, CDC50B, UBFD1, MAP3K14, ABCA3, PITPNM1, PKMYT1, DMWD, ZNF441, EGLN2, OPCML, UBXN6, MEIOB, ADAMTS5, AMDHD1, AP1B1, NOS2, FEN1, TOLLIP, GRIN2A, SYNE4, DPF1, TIRAP, HDAC5, FBXO31, PNMA6A, NALCN, TLE6, GFRA1, LGMN, DKK3, PDCD11, CDK16, MED26, NPAS1, IKBKG, HSP90B1, CHP1, IGHMBP2, FZR1, ZNF382, PLD3, RNF128, BRMS1L, LRFN1, CABLES2, MYH10, CCDC91, TAF4B, NUAK1, NLGN2, LRIT2, FKRP, MNT, PRIM1, RBFOX1, XRRA1, TMSB4Y, CABYR, NOL4, PCSK1N, TBC1D25, CA10, ZNF544, MEGF8, CAMTA2, CDR2, CDKN2D, SEPTIN6, STN1, OCRL, MTRF1, TTC39C, GAS7, TRAPPC6B, GNAO1, IFNAR1, RERG, SULT2B1, CTIF, GRB2, CMTM4, FJX1, ZCCHC12, PDZD9, YWHAB, BCL2L10, SMARCA1, CDC25B, SHC2, MOCOS, ULK1, RALGAPA1, TOP6BL, PNMA3, RTL10, TMEM132B, PTGIS, BRSK2, VPS33A, EARS2, SLC25A41, NEXMIF, DOC2B, TLNRD1, KCNA5, DDA1, KLF5, IER2, SERGEF, SYP, GEMIN4, G6PD, BCAS3, NRXN3, FANCA, ATP6V0D1, NTHL1, CCDC86, ATXN7L3, AMN1, ANAPC7, LASP1NB, ZC4H2, MYBBP1A, SLC47A1, BTBD2, SULT1A4, SCN8A, TXNRD1, RNASEH2B, RTBDN, TUBGCP5, MACROD2, LRRC4B, SORD, VAPA, ZNF263, METTL15, SUGP2, NUP93, FOXRED2, HS3ST4, MRPL42, NPIPB12, TIGAR, LYLDT1, URB1, KCNB1, ZNF66, COG1, CADM1, STS, MTRFR, KAZALD1, APAF1, DKC1, PRDM12, XK, FOXJ2, WARS1, TMUB2, STMN3, DEAF1, PRNP, ABCG4, PKD1, PCNT, EEF2, CPNE6, ASB2, ZNF875, SMPD3, POLR3F, BAIAP2, CHAMP1, NETO2, TAFA2, ZBTB7A, CCDC177, HLF, CTR9, NRGN, ATP2A3, SLC16A8, MN1, CALB2, REXO1, EIF4G2, ARHGEF9, SS18L1, ZNF628, BMAL2, PRMT7, LTBP4, NT5DC3, BTBD1, PCBP3, CLTC, ZNF528, TP53AIP1, MRTFB, KBTBD7, TSPAN19, CBFA2T3, TPSB2, SUMO3, LIAT1, VAC14
Column: elife-70779-fig8-data2.xlsx-Raw_enrichment_results-Unnamed_633
Caption: of the adjusted p-value of each term. See also Figure 8—source data 1 and **Figure 8—source data 2**  Enrichment results of the genes in the consensus module (colored ‘turquoise’)

Genes (274): ELK3, VSTM2B, MAGEE2, DDX55, CCNF, B3GNT4, B9D2, TMEM38A, KLC2, TVP23B, AMFR, MLST8, CRK, GPN3, NUMBL, FLRT3, TMEM184B, PHLDB3, ZNF778, SPINT2, LARGE1, MOB2, DTWD1, PLXDC1, SHROOM2, VWA8, ST8SIA2, R3HDM4, ZNF512B, SLX9, TCEA2, DUOX2, CD27, CARMIL2, KCNA4, GLTPD2, DKC1, TTC5, P2RX5, LDHC, KLHL42, GLT8D2, ZNF28, RIC8B, DGKH, ZP1, SEPTIN6, SCO1, OCRL, BRSK2, ELAVL1, EPS8L2, HS3ST2, RHOXF1, LRRC4C, ALKBH6, PNMA6F, DHPS, ARVCF, ALPK3, CCDC106, ZNF521, RAB26, TM6SF1, KRT23, INTS6, SYNJ1, BRMS1L, UBFD1, ITFG1, CBX8, METTL2A, SEL1L, MAZ, SLC38A6, POLR3F, PRDM10, LRRC10B, MPP1, SEMA6B, TMEM121B, BBC3, PNMA6A, UNC13A, VPS53, KCTD17, TMTC1, CDKN2D, HSP90B1, EIF4G2, COX10, BTBD1, UBE2G1, TPBGL, ATP2A2, FBXO33, USP11, BTBD6, MRPS16, ZPR1, CRHR1, OTUD5, SYNGR3, ADAM11, TSC22D3, PTGIS, DOK5, KLF16, CRB3, NTN4, PTPRO, GALNT18, TMPRSS9, CHGA, TSPAN7, MYPOP, CCSER2, MAGEL2, OTUB2, KCNA1, ARMC6, DCTN5, MADCAM1, JPH3, AAGAB, KANSL2, GNB5, SYT12, NAPG, TIAM1, ERVK3-1, GSK3A, GAS7, ANKS1B, TIMM50, MAST1, PDHA1, AKAP10, ZCCHC3, CDS2, INCENP, PTRH2, CELF2, ADARB1, ACY3, ATF7IP2, DYM, SORD, KDM8, MFSD12, FIGNL2, ZNRF1, AMER1, TGM1, KCNIP2, KITLG, SLC8A3, SMPD3, WDR13, KCNAB3, SLK, ADCYAP1, PAFAH1B3, EIF4ENIF1, VPS26B, CELF4, SYT3, RAB37, CBARP, MSL1, UBE2I, ZNF821, BICD1, B4GALT5, PPM1H, TOMM40, CACNA1F, BFSP1, GID8, PRKCG, ASPG, PKD1, NOG, HRH3, ZNF570, STARD5, DCAF11, MTHFD1, ANKRD24, TIGD7, NKPD1, WDR25, SPHK2, ZFP3, SSTR1, BTRC, ACAD8, USP10, ZNF829, ABCB9, COL6A1, ZNF503, PKNOX2, UTP14A, FAM90A1, HROB, PPP2R5B, RNASEH2B, SRSF6, PUS1, EVPL, USP2, RASL10A, UTY, RND1, RTF1, SEC23B, CHRNA5, MPND, BMAL1, AP5S1, NLK, PCSK2, CARM1, SEZ6L2, TLE5, NPAS1, CCDC62, KIRREL3, PRIM1, NF2, CACNA1A, EXOSC2, SLC27A2, FGF14, CLDN6, SDR9C7, ZNF416, PRR36, CALB2, PARN, ABAT, SPMIP5, TOMM34, ATXN7L3, DNAJC28, RTN1, BRCC3, EEF2K, SPTBN4, C17orf107, MAPRE2, ZFP90, TOM1L1, TPCN2, ARL2BP, NOPCHAP1, SLC35G6, UCHL3, UNC119, GLT1D1, KCTD1, CA7, RBBP9, MYO5A, NALF2, CCDC87, ZBTB7A, SBNO1, PITPNM1, SPIRE2, CALHM1, PVALEF, ANKRD27
Column: elife-70779-fig8-data2.xlsx-Raw_enrichment_results-Unnamed_634
Caption: of the adjusted p-value of each term. See also Figure 8—source data 1 and **Figure 8—source data 2**  Enrichment results of the genes in the consensus module (colored ‘turquoise’)

Genes (271): PNMA8C, NEURL1, KLHDC4, MAP1S, NOMO1, CLIP3, ABCB9, FXYD2, HAS3, PHKB, ARHGAP36, DPY19L2, PPP4R4, CSNK1G2, RNF215, ZNF174, NAB2, NDN, MYO5B, CHRNA4, OPCML, C15orf61, ZSWIM4, EPN1, BFSP1, CDCA5, GSG1L, PISD, ZNF41, TCF25, TEKT5, ANO1, CNIH2, TMLHE, SH3KBP1, SHD, CYB561, ADARB1, ADPRM, MOAP1, ARMH3, DIRAS1, RASD2, OBI1, BRCC3, PHLPP2, TMEM179, ZNF793, GEMIN4, KIAA0513, SLC30A4, PCSK2, RAB26, ENOX1, STT3A, CPNE7, DYRK1B, DUOX2, ZNF286A, TMEM272, POLR3F, B4GALT5, NTRK3, SYT7, ZKSCAN2, UPF2, PAFAH1B3, ATP6AP2, KCNA5, CSNK2A3, CAPRIN2, FGF8, RAPGEFL1, ZNF468, BAIAP3, BEGAIN, USP22, THY1, RBBP9, TM6SF1, GSTO2, GID8, ADRA1D, KCNMA1, GATD1, GNAL, TAF4B, FARSA, ZNF584, BCAS4, RUNDC3A, NRSN2, DNAJC28, PTHLH, GALNT18, GALNT9, FAM216A, TMEM186, KCNJ4, GLB1L3, DUSP8, CDC50B, GART, VAMP1, CIAPIN1, DENR, GRK2, CHP2, CDR2, EFNA2, SPATA2, ASB12, OPRL1, POLR2A, APLP2, TAMALIN, SSTR1, INTS6, CACNB1, KCNS1, SLC38A6, DGKH, MTRFR, PCBP3, KRT17, ZNF875, ZFP90, CRIP2, TUBA8, PNCK, SEC23A, CAMKK1, BLTP3B, SNAPC2, LOC102724594, BCAS3, TMEM97, FIBCD1, ALDOC, MINK1, PANK2, SIN3B, AMDHD1, GAL, AP1B1, MEIS3, ACY3, TANGO2, NOL4, ADAMTS10, ITPKA, KCTD2, CBX4, PARP2, ZFP1, EGLN2, KCNN4, PRR19, PSMD7, PCNT, DCTN5, FSCN2, PIP5K1C, TXNRD1, HCN2, CCDC92, KCTD1, NUDT4, ARL14EP, INTS5, PRPF19, CDK17, SPTBN2, PITPNM3, TUBB4A, C12orf75, SLC43A2, TMUB2, GNA11, PRRT2, RABGGTA, SLC25A42, IPO4, TEX30, DNM1L, SNCG, SSTR3, HUNK, CAMTA2, HSPA12A, ZFY, KLHL35, CACNG8, TMEM255A, PPP3CB, SLC39A6, API5, COX11, ZBTB25, MEX3B, SCO1, FKBP11, ARPP19, DLG3, BTBD10, PCSK1N, BLOC1S3, SLC9A5, SLC24A3, PRDM4, C19orf12, KLK5, ATP7B, RNF157, SACK1G, ATP1A3, M6PR, SLC27A2, ZIK1, ALOX12B, ZNF263, GLT8D2, ZNF592, RIT2, LPIN2, CACNB3, CLPTM1, TIPE1, PLEKHA5, GPN3, PARD6A, MSL3, LRRC37A, DDX55, TFE3, THYN1, MOB2, PGP, CARM1, SPTY2D1, CASKIN1, SEC23B, FAM174B, AKAP1, KISS1R, FLRT2, TEDC2, FANCM, CHRNA3, NTHL1, EFTUD2, TRMT6, KCTD13, YIPF2, SPNS2, CBLN4, TDRD12, TMEM132D, DBP, FBXW9, PNMA6F, L3MBTL1, CLCN5, ATRX, NUP93, USP47, GABPB1, TRPC5, GGN, ADAM20, UBXN6
Column: elife-70779-fig8-data2.xlsx-Raw_enrichment_results-Unnamed_635
Caption: of the adjusted p-value of each term. See also Figure 8—source data 1 and **Figure 8—source data 2**  Enrichment results of the genes in the consensus module (colored ‘turquoise’)

Genes (275): GALC, SLC35E4, KRTAP5-7, SYN1, WIPF2, ARHGDIA, NTN4, SARM1, PRR14L, ALG11, GDPD5, CHAF1B, MAST1, FAM222B, VAMP1, MESP1, RAD23A, SEC23A, VAT1L, RASGRF1, FRMPD4, CCNE1, TOP6BL, AKAIN1, PRKCG, YIPF2, PDZD4, OR2C1, ZC4H2, PSMC4, RBM11, TMEM145, PPM1E, SERP2, R3HDM2, CHRNA4, CRNKL1, HSD11B1L, ATP7B, CCDC188, SLC8A2, PCBP3, BCAS4, CASKIN1, HS3ST4, DKK3, SLC24A3, FUT1, ZNF529, FAM216A, TINCR, TP53AIP1, UBE2O, LRRC36, ZNF530, PMM2, UBR7, TMX4, NMT1, MINK1, PRR19, NEFH, POLRMT, HLF, CTU2, NR4A1, CDYL2, MOCOS, ELAVL1, PLPP7, ELK3, IFITM10, ADAMTS8, NPM3, ANKRD13D, RBFOX2, ALDH1A2, MC1R, TIMM29, SEC23B, KIAA0753, SLITRK5, DLK1, LYSMD4, DNAJC24, ABR, KLHL13, KPTN, GMPR2, CHP2, ACTR6, CAMK2G, CMAS, SPATA2L, AKAP11, ADPRM, KCNG1, ARF3, PPTC7, ZFP92, MLST8, SLC41A2, AURKA, MTHFD1, PRNP, STN1, PNMA8A, SBNO1, NHSL2, TMEM272, LEO1, LONP2, UNC13C, DUSP8, ANKS1B, RAB39B, CLEC16A, PIM2, C1GALT1C1, GEMIN7, ABCB9, GART, AKAP5, BFSP1, HYLS1, FAM156A, CDIPT, TBC1D24, ALPK3, LTK, ACAD8, FSD1, POLR3A, GLB1L2, DDA1, ZNF324B, TOX2, CCDC92, ZNRF1, NOP9, CTXN2, PRKCB, STK26, CEND1, INSM1, ZNF317, SHF, FXYD6, SORCS3, IGSF22, ELFN2, SENP3, ADNP, N4BP1, RNF24, GRIK5, KLLN, SULT1A1, BTBD2, CPEB1, COL6A1, SGSH, MAPRE2, WSCD2, TXNRD1, MBD1, CHTF8, ACE, NIPA2, TLK2, TUNAR, UNKL, KCNJ12, CDH3, FZR1, POLR2E, PITPNM2, SPRY3, PKD1, POLR3F, SETBP1, LRRC37A2, ZNF426, KCNN1, RUNDC3A, HSD17B12, GAL, GRIK4, MDGA2, TNFSF9, IFFO1, GABPB1, ZNF569, MARK4, LBHD1, ZNF222, STAC2, EFNB2, PDZD8, DNAL4, DDX3Y, HAP1, DOC2A, GABARAPL1, LOC102724594, GLOD4, ALOXE3, MIS18A, ZNF597, EEF2, ZNF821, TMTC1, RNF112, CCDC120, MAP2K5, TTC19, USP47, VPS51, KLK7, CALCA, RIC8B, EIF1AX, APC2, NXPH4, ZFP3, PIP4P1, ARMC7, THOP1, CSNK2A1, PKP2, CDH2, KCNQ2, MBOAT7, ATP2A3, MED6, MAP2K4, TMEM191B, ATP1A3, GSE1, XPOT, RIMBP2, B4GAT1, ARL2BP, MPPE1, VPS26B, GFOD2, TMEM132A, RILP, ZFP28, DAGLA, RND1, ZSCAN2, CASK, GPATCH1, TESMIN, TRAPPC6B, PIGT, CEP170B, CDC50B, TMEM121B, HS3ST2, FAM171A2, HPS6, DENND5B, RNPS1, POLE, BORCS8, GABRB3, ADGRL1, RPS6KA6, PDXDC1, POLR2C, SEC61A2, B9D2, SPRED3
Column: elife-70779-fig8-data2.xlsx-Raw_enrichment_results-Unnamed_636
Caption: of the adjusted p-value of each term. See also Figure 8—source data 1 and **Figure 8—source data 2**  Enrichment results of the genes in the consensus module (colored ‘turquoise’)

Genes (272): RAD23A, ATP7B, UBXN6, PGAM5, EIF5AL1, SART3, PITPNM3, COL6A1, ABTB3, OTUB2, WDR45, CD82, PRKCB, MAFG, SORCS1, AP3B2, DKK3, KCNIP2, STAMBPL1, SYT12, TLCD3B, LRP3, B4GALT6, HEATR3, PPP1R37, SAFB, ACBD4, CACUL1, RCN1, ACLY, NPTXR, CENPV, KLK10, CDT1, ZNF562, CAPRIN2, TULP2, PNCK, LIG4, CBLN1, AMDHD1, DRG1, TRAPPC6B, ST8SIA1, PIN1, CUX2, ZNF567, SIPA1L3, SKOR1, GNS, ZNF324, RTL1, LONP1, ZNF134, EIF3C, HS6ST2, KIF21A, ZFY, ATP1A3, FEN1, NSF, CD6, PDE2A, RTN4R, GRIA3, DCC, ZC3H12B, FOXRED2, SMARCA4, UNC119, GLB1L3, UTP4, MTRFR, RPAP1, FLOT2, DOK4, PARPBP, RTL5, CACNG8, PPTC7, FBXL20, ZNF574, HSD11B2, HLCS, BMAL1, ZNHIT2, RAB26, ZNF180, PITPNM2, OPCML, KDM8, BLTP3B, CBARP, FGD1, POMT1, CACNG5, CDC123, BCL2L10, ZNF219, TPCN2, EFNB3, MAP2K4, SPTB, KRT8, MOCS3, CCNF, TGM1, MMP17, AFG2B, MAP6, FGF22, ATP9A, R3HDM2, L1CAM, ZNF570, SPATA7, FANCA, RMI2, ADRA1D, INO80C, GABRG3, APOOL, NACC1, SEC23B, PIANP, NOS2, GPC3, FBXO33, HAPSTR1, AFG3L2, C14orf132, IFT38, PLK5, KIAA0753, FTCD, TRIM37, KLHDC2, ZFP1, SYNDIG1, RPS6KA3, EID3, KRT17, BMERB1, CENPN, CTSD, TMED3, SCARB1, CIAPIN1, TUBGCP5, TUBA8, DDX25, BSCL2, TMEM200C, MLST8, PSMD7, THYN1, GTPBP3, SMIM17, SLC47A1, SLK, DEPDC5, TBCEL, FKBP11, SLC5A3, CDYL2, MMD, EIF2S3B, ZNF554, MARS1, BMP2, AHNAK2, EVPL, DGCR6, TANC2, DDX55, MEIOC, RORA, ZBTB7A, PLCB1, CERS3, ENOX1, PRDM10, INSC, ELAC2, TTC9, CNFN, PGRMC1, CKAP2, NAA20, ERICH6B, CDK17, PRPS2, ZBTB25, CAMSAP3, UBE2G1, NTRK3, CYGB, PTPN5, PPP1CA, NRIP1, ZNF174, WNT10B, MTHFD1, DZIP1, THAP11, KCND1, PPRC1, ADNP, PGP, FAM110A, TSHZ3, GLG1, FITM2, NF2, MESP2, CRK, SLC29A2, AMN1, C17orf107, HES7, PIK3R2, ZNF592, TIMM29, ELK1, CHTF8, MEGF8, MRM3, NYNRIN, ZNF546, B3GAT1, SLC9A7, MFSD12, NCAN, FAM171A2, WFDC2, SCN4B, PNMA8B, PDXP, RTN2, URB1, LOC122526780, KCNQ2, CAPN12, DCTN5, LILRB5, SLC12A1, SLC25A22, TUBB3, CFAP61, SEZ6L2, C16orf95, OR7D2, TMLHE, CACNG3, RIT2, ATP6V0C, NAPA, AP3M1, CLCN7, TESMIN, ARK2N, ALG11, AKAP8, RPA1, NOPCHAP1, IFFO1, AP3D1, LIPC, EEF1A2, DMXL2, SLC26A11, CSTF1
Column: elife-70779-fig8-data2.xlsx-Raw_enrichment_results-Unnamed_637
Caption: of the adjusted p-value of each term. See also Figure 8—source data 1 and **Figure 8—source data 2**  Enrichment results of the genes in the consensus module (colored ‘turquoise’)

Genes (271): UBXN6, GRK2, JAG2, MPZL3, ARHGAP44, ZNF541, FTCD, TM2D3, GAREM1, HS6ST3, IGHMBP2, LONP1, SC5D, DEDD2, ZFP1, FLCN, GNG3, PTPRM, ZNF551, HEXIM1, ALDOC, IRS2, RNPS1, MAGED2, WNT3, ZDHHC13, SIRPB1, TCF25, PITPNM1, NECAB2, GCAT, SPNS2, VWCE, CORO1C, GSTO2, VCPKMT, SLC2A13, MICAL2, GRIK5, HAPLN4, RPA1, MED31, RTN4RL1, KIAA0753, XIAP, PRDM4, SMARCA1, CBFA2T3, CCDC92, PDPK1, ZBTB25, PCNT, XPNPEP1, POLR2C, SEZ6, KRT18, GPC3, SBNO1, PIP5K1C, ENTREP2, PRH1, MBD2, ANKLE2, C12orf75, HNRNPL, MAPK8IP3, TRIB3, REXO1, BICD1, ACE, ULK1, UNC13A, RPGRIP1L, DDX3Y, CUX2, GALR2, GDI1, NUTM2B, ARMH3, GLB1L2, FAM209B, PI4KA, DPF1, CNMD, KCNG1, TEDC2, MEIOC, ZNF575, APAF1, CAPN1, ZIK1, SPTB, NPAS4, EEF1A2, VPS26B, ZNF540, FBXO33, WIZ, MTRFR, SUPT16H, HAP1, CMIP, MYADML2, MESP1, PVR, TMX4, ANKRD27, DDX24, EIF3A, MLLT1, CEP76, HSP90AA1, RABGGTA, CRNKL1, VPS39, DENND5B, TLN2, C11orf58, SLC16A2, ACAD8, NLK, IFNAR1, YEATS4, IGF1, STXBP6, RAE1, IER2, QPCTL, ELK3, SLC24A3, DDN, GRIN2A, RDH13, HPRT1, TIPE1, KIF5A, HOMER2, IFIT1, EDC4, SBK1, NUDT15, NIP7, ARNT2, ZNF48, KCTD13, C2CD5, PTMS, NOLC1, AR, TMOD2, DUT, APLP2, TIMM22, JSRP1, TINCR, KCTD17, PRNP, ACTR6, CASKIN1, BRAP, NAP1L3, EFNA2, ABCC1, CKAP2, DHDH, KLHL34, VAT1L, WNT11, B3GALT5, ARK2C, BTBD10, PGP, GNB5, AP1S2, AKAP10, ATP6V0D1, SNN, HS3ST3B1, GLG1, ARHGEF17, SETBP1, BRI3BP, KCNH4, ZNF556, SCARB1, TTPAL, INTS5, BOLA2, SERP2, GLCE, PDZD4, CLEC4G, CBX6, STMN3, ZNF597, NEUROD2, UTP4, ZSWIM9, ARF3, LOC122526780, ZNF585A, RAB3A, CTXN2, YWHAH, RORA, ZNF41, IGLON5, LRFN5, ADAM11, ZNF503, GDPGP1, GPI, PHLDB3, CFAP61, GSKIP, CAMK1D, PYGB, KPNA2, TMEM191B, TCP11L1, PFAS, SPRY3, RAB15, CHD3, CACNA1F, MOCOS, GDPD1, MAP3K9, CAMTA2, RNF215, MXRA7, EIF4ENIF1, DEF8, SLX4, MBOAT7, DACT3, CHP2, SHFL, NCAM2, GRIPAP1, PIANP, ZKSCAN2, AP2A2, DGCR2, EBP, ALG11, IQSEC3, DOC2A, INSM1, RAPGEF1, SNAP25, PALM, ALPK3, TSPAN18, USB1, FBXO31, ANO1, TTC8, RAB3D, HS3ST4, ENDOV, ZNF780B, CDON, USP25, NKPD1, DGKE, NKRF, PHLDA2, CHAF1B, SLC12A5, NDN
Column: elife-70779-fig8-data2.xlsx-Raw_enrichment_results-Unnamed_638
Caption: of the adjusted p-value of each term. See also Figure 8—source data 1 and **Figure 8—source data 2**  Enrichment results of the genes in the consensus module (colored ‘turquoise’)

Genes (266): DDX28, COPB1, ZNF569, RHEBL1, TOMM40, PRR4, LRRC10B, NOP9, GVQW3, CYTH2, STMN3, ZG16B, CARMIL2, DOC2A, THYN1, TP53I11, ZFP64, JMJD6, NOMO3, DPH1, PLCB1, SNRPN, HS3ST4, LENG9, MLLT1, SEH1L, COPS2, DHX40, NELL1, BTBD1, UBL4A, TDP1, AKAP1, BCAT1, TOM1, SSTR3, CLTCL1, SULT1A4, ZNF778, ADAMTS8, NT5DC3, TASP1, PJA1, ZNF780A, NIP7, KDM8, TTC36, CBX7, CEMIP, ZNF385C, SORL1, FTO, WDR74, ABR, BLOC1S3, IL17RA, TLCD3B, ZNF839, KCNMB4, SRXN1, HERC1, ANKS1B, RNPS1, MYO5A, ENTPD6, RAE1, ARHGDIG, BRI3BP, ARHGEF7, APP, XRCC1, TTC19, RTN4RL1, NPTX1, RAB2B, MYBBP1A, RLIM, FHOD3, LRP3, PDE2A, KCNH6, PRR36, TMED6, TINCR, SPINT2, NUDT14, HECTD4, PIP4K2C, PPP4R4, PABIR2, SYAP1, TXNDC11, PISD, PELI3, ADAT1, COX10, RPRML, GIT1, ATP9A, CACNG3, CACNA1A, NOTUM, CDH22, FXYD7, C17orf100, ZNF526, KCNAB3, VAPA, PUS1, MED9, PSMD3, CDH13, DGCR6, NCR3LG1, OCRL, SYN1, USP22, GOLGA8H, ZNF574, PLPPR2, B3GAT1, DNAJC5, FAM222B, NUAK1, KCNMA1, SUGT1, SLC5A3, FAHD1, ZNF106, STK35, ARSG, CIC, ATF7IP2, NUTM2E, MPHOSPH8, DRG1, DDX55, DUT, ZFP3, TPCN2, EPS8L1, SYNDIG1, SETX, MAGEH1, RAC3, ZNF530, HAS1, ELOVL3, RANGRF, SEPTIN6, DOK4, PCDH8, MBTPS2, CDK17, ANGPTL6, ACBD4, NLRC3, AKAP5, TMPRSS9, RNF157, HPRT1, TIGD3, PANK1, ZNF154, CDKL1, FNDC3A, GPHN, GALR3, MLST8, RINL, MAP1S, SBNO1, SEMA6B, CARS1, C19orf73, L1CAM, ZNF57, LRFN5, ACY3, GPR162, CDYL2, GRK5, VRK1, PRDM15, AP1M1, MLX, TFE3, ST8SIA3, BMAL1, GINS1, FANCM, ANKRD13D, MUC6, PDE4C, CSTF3, UNC119, CCDC3, LEO1, FAM168A, CFAP119, TBC1D25, AMN1, ERICH6B, MISP, DCAF12L2, ADCY9, INSM1, DMWD, ASXL3, ADAM11, FMNL1, ATP6V0C, RAP2A, ZNF575, NTRK3, SERPIND1, CDS2, SART3, MMP15, ST8SIA5, ERC1, EIF3C, FAM133A, SLC38A8, YJEFN3, LRRK2, TUBB3, PTMS, SMNDC1, SORCS3, LBHD1, CA12, JPH3, RGS6, UTY, PPP1R3F, HPS6, SIM2, ABCA3, SYNGR4, RAB15, FKRP, SLC25A41, MESP2, LOC122526780, WNT10B, ZFY, DNM1L, RPUSD4, UBE3B, ZFR2, KLF16, AACS, SPRYD3, ZNF774, NAPB, PKIG, NOVA1, RAB22A, GLB1L3, ZNRF1, KIF23, APC2, CFAP61, PEX26, MED31
Column: elife-70779-fig8-data2.xlsx-Raw_enrichment_results-Unnamed_639
Caption: of the adjusted p-value of each term. See also Figure 8—source data 1 and **Figure 8—source data 2**  Enrichment results of the genes in the consensus module (colored ‘turquoise’)

Genes (263): TRAF3, ENTPD6, SEPTIN5, ESRP2, CRB3, ARHGEF25, DCAF4, WDR13, GP6, MSL1, LRRC57, LRRC49, SNAP29, NDEL1, BSCL2, EEF2, CDADC1, HDHD2, BTBD10, KATNB1, DUSP5, TOLLIP, GALNT9, KDM8, ARPP19, CES5A, KCNJ11, SMIM10L2B, PGAP6, PSPC1, RSL1D1, CNMD, RMC1, GAL, APAF1, CCDC92, GABPB1, ANKRD54, TERF2, RFPL2, BCL11B, ZNF587B, SMIM10L2A, SSBP4, SCARB1, USP51, ELFN2, DNAAF2, COCH, GLB1L2, PPRC1, OPTN, MFSD11, CAPN5, GDPGP1, HEXIM1, EFTUD2, CENPV, TBC1D24, IGFBP6, CFAP20, FLYWCH1, TMEM25, KRAS, POLR3A, PRDM11, DBNDD1, GDI1, PBX4, YARS2, NOS2, CORO7, HSP90B1, CENPN, ACAD8, FLRT3, VAT1L, BICD1, DTX1, PPP1R12C, HS3ST4, TMEM121B, RETREG3, NECAB2, ZNF512B, ANO1, BAIAP2, SLC25A45, ARG2, ANO5, CHRNA7, XRCC1, OPCML, SLC25A41, MEIOB, TOX4, TLNRD1, PAFAH1B3, VAPB, NOL4, CHGB, GLTPD2, PDPK1, PDCD2L, NAPG, NEDD4L, MAP3K10, C17orf100, PYGB, DUS1L, ZNF28, PKP2, PMEPA1, CNTN1, CORO6, SUCLA2, DNAJC5, UTP14A, RBBP7, SLC35E1, TEX29, IRGQ, KPNB1, IQSEC3, CSNK1G1, NPIPB12, TRAP1, HLCS, GRIN2D, SIPA1L3, LRFN1, ARHGEF17, HS3ST3B1, ICAM5, RYR1, CYP24A1, NYNRIN, CRK, MESP1, SSTR2, MAPK3, PSPN, WNT5B, TEKT5, ATL1, PLPPR3, RIC8B, SAFB, NALF2, PARD6A, NANP, EIF2S3, CALM1, TP53RK, CCDC47, GNG7, OLFM4, CLPTM1, CIC, SORCS1, DDX3Y, PITPNM3, ZNF570, MYPOP, RAB6A, PCDH19, PPFIA3, NEXMIF, SGSM2, CALCA, TUNAR, INPP5F, PIK3R2, G6PD, GNAO1, GALK2, ZNF526, REXO1, FDX2, SYNDIG1, CTU2, ZNF671, NOP56, RIMS4, AACS, POLR3B, BTBD6, UNC45A, ZGLP1, SNURF, MANSC1, UBASH3B, TM6SF1, TSC1, CLTC, CSNK1G2, DDN, FLOT2, RPH3A, TUBA8, ZNF77, SFTPD, EXOC3L2, CORO1C, CELF4, MAP3K14, USP27X, TGFBR3L, NAPB, CACNG2, FBXO3, NPAS1, CHRM1, SYT7, IPO5, DGCR2, MAZ, HES7, KIF20B, P3H3, ELAVL3, SCRT2, TMEM255A, BLTP3B, DPP3, TUBA1B, TIPE1, EPX, SULT2B1, TMEM132C, SPTB, PGP, MAPK6, ZSWIM4, PPP1CA, DOK5, MED31, PCSK1N, SLC25A17, TFF3, CCDC120, ADAMTS5, GSG1L, STIM1, PTPRR, CPNE7, FBXL19, ATP2A2, DMKN, RDH11, EIF4ENIF1, PRPSAP1, ASGR1, HSDL1, SRPRA, ABCA3, MDGA2, SMARCA1, DDX55, LAMP5, COASY, RAI1, GBF1
Column: elife-70779-fig8-data2.xlsx-Raw_enrichment_results-Unnamed_640
Caption: of the adjusted p-value of each term. See also Figure 8—source data 1 and **Figure 8—source data 2**  Enrichment results of the genes in the consensus module (colored ‘turquoise’)

Genes (257): P2RX6, SCAF1, ADAMTS13, PALM3, ZNF287, BRI3BP, HTR7, PRPH, TMEM145, SBK1, ZNF512B, PISD, CRIP2, DAGLA, KLF16, BORCS5, KCTD17, DGCR6, KCNB1, EIF5AL1, FLYWCH1, MYG1, KIAA0753, MNT, GNG3, RDH11, FBXL14, KREMEN2, TPX2, RNF43, PSD, PRKACA, UNC13C, ANXA11, FDX2, PDE4C, GLA, SMIM10L2A, DNAAF2, STRN3, SYNDIG1, TMEM132C, KIF21A, SHISA9, STK24, KLHDC2, KDM8, MED26, GNRH2, YWHAB, GRP, MMP15, SCG5, MBTPS1, ANKRD29, GNAS, BBC3, PRC1, UBL4A, RAB22A, ZNF14, ZBTB7A, F7, ZNF286A, PDE4A, SCYL1, GNAO1, RAB40C, NLK, FAM110A, ZDHHC15, FAABTP, SNAPC2, ELL, DNAJB7, SPHK2, RBM23, ZDHHC24, GSPT2, GLT8D2, TBC1D10C, SLC37A1, RAB15, THAP10, ARCN1, MAPRE2, TRMT6, GNB3, ZNF222, CAPRIN1, CDYL2, PCSK1N, TACC2, SLC35A2, DOC2B, PVALEF, RNPS1, DCAF12L2, STXBP6, SLC7A6, IKBKG, DHRS13, ZNF540, PRR19, TUBG2, AMFR, IRGQ, GFOD2, CDH13, VAMP2, PCDH8, BRSK2, HAUS2, RILP, DBNDD1, CLEC4G, COG1, C17orf100, HEXIM2, C14orf132, STX1B, TLE6, CDT1, NUDT15, PCSK2, SLC16A8, CYP46A1, TVP23A, MED16, VPS26B, PGAM5, DYRK1A, COPB1, CRHR1, CCNP, THUMPD1, PAK1, ARK2N, ADAD2, SLC9A6, NIN, UBQLN2, RBM20, HSPA14, MAGIX, DIRAS1, RTN3, LBHD2, PDXP, SP6, GEMIN7, PKP2, ZNF653, ZSCAN1, GABPB1, GLT1D1, OCRL, RDH12, FOSB, PCDH20, KCTD13, RDH13, SYNGR3, ANAPC7, PNMA8C, ZNF587B, PYGB, TM7SF3, B3GAT1, CBLN4, PAK5, RWDD2B, GRIK1, FAM168A, JHY, RIOX1, ERC1, DLG3, TCEA2, GABRA5, RRM1, ATP6V0C, ACBD4, ADCY9, ABTB3, LONP1, ZNF468, SEZ6, CLTCL1, ZNF774, DDX54, SLC6A4, TOM1L2, BTBD2, DMXL2, REPS2, INSC, PPME1, ABCC8, DTX1, RNF121, PTRH2, ARHGAP36, DYRK1B, RAPGEFL1, MINK1, KPNA3, TOM1, DPF1, SKA3, PDK3, BCL2L10, ENTPD6, CCNF, ANKS1B, PPHLN1, STARD5, XKR7, UBE2O, CAPN12, DYM, DLG4, NOLC1, FOXRED1, MAZ, RHEBL1, MGAT5B, ACTR6, KCNJ14, DNM1L, ZSCAN2, CSNK2A2, SYT13, TTC7B, GH1, GLB1L3, MESP2, ARVCF, SLC25A23, RCVRN, SPATA2L, GNAL, SYT5, NOB1, CDIP1, B4GALNT1, TESMIN, ZNF181, FASN, UBE3B, TMEM191B, PIF1, FANCF, HSD11B1L, ZNF689, UPK1A, XPNPEP1
Column: elife-70779-fig8-data2.xlsx-Raw_enrichment_results-Unnamed_641
Caption: of the adjusted p-value of each term. See also Figure 8—source data 1 and **Figure 8—source data 2**  Enrichment results of the genes in the consensus module (colored ‘turquoise’)

Genes (266): BAIAP2L2, SMARCA1, TMEM38A, ACOT4, CDHR1, FMNL1, GNA11, UTP14A, FNDC3A, GRIK1, GDPGP1, GABRG3, KLHL1, LOC122526780, NHS, FOXK2, DOC2A, TIAM1, FEN1, CARM1, SMNDC1, PITPNM1, TCEA2, PDE4A, RAB6A, GNB5, DBP, THOP1, PRR36, RDH12, SLC35A2, CLEC16A, CBFA2T3, SNX32, ZNF626, B4GALNT1, DNMT3B, ISM1, GIT2, BMAL2, MLLT1, NFE2L1, TK1, PDE2A, KCNC1, DDX6, PRICKLE1, MEX3B, ADGRL1, PFAS, CCDC188, TNFRSF11A, AGAP2, CAMTA2, IGSF5, SLC12A6, ACTN1, SPATS2, PPP1R12C, VPS33B, MGRN1, ZMYM3, MEIS3, SIPA1L3, LYPD5, SENP8, ACTR6, PIM2, SCN4A, MAGED4B, LRTM2, CORO7, TMEM132D, PRDM15, PYGB, DOC2B, KIF21A, CTSF, LONP1, ABCA3, EIF2S1, NANP, AP4S1, RPS6KA5, MEAK7, DGCR6, FHIP1B, RTN2, GLT1D1, PPM1E, CSNK1D, NTHL1, KCTD2, CMIP, NMT2, CSNK1G2, SPINT2, LIPG, ADPRHL1, AQP11, HSPA8, SCO1, KIF3B, EDN3, VAPB, ZNF30, TUBB4A, ANKLE2, ZFTA, CYGB, NIN, RITA1, PLD3, PPP1R37, CRB3, THYN1, TRIM72, PDPK1, EML1, IGHMBP2, SLC35C1, PDHX, MTFMT, MOB2, RCCD1, BRSK1, ZNF592, TM9SF2, PRMT7, TXNRD1, KRABD4, SULT1A2, EXOSC6, BBIP1, CALB2, PRRT2, CREB3L3, GLB1L2, LOC102724594, STK26, L3MBTL2, TRHDE, LRRK2, SYP, TTC9C, FAM234B, KIRREL2, SCARB1, ZNF845, TIRAP, AMFR, TMEM62, RAB22A, FSCN2, RHBDL1, TTC39C, CALCA, RASD2, CFAP20, GNPTAB, PRKACA, KREMEN2, WIPF2, OLFM4, PLEKHA1, P4HA3, CTXN1, SLC2A6, ST8SIA5, NF1, PRMT5, MYO5B, ANKRD54, SEPTIN5, LYSMD2, POLR3F, NUTM2B, C11orf58, AFG3L2, KLHDC2, PTGIS, CCR10, SVIP, MEGF8, GPN3, ZNF711, SBK1, RNF41, PRDM4, ELOVL3, TOMM40, TMEM145, APPBP2, ZNF814, TMX4, FLCN, HSDL1, GID4, R3HDM4, P2RX5, RRN3, IQSEC3, CENPN, APMAP, FANCA, TOMM34, HNRNPL, NOVA1, RSPO4, SSBP4, PRPH, GIT1, PKP2, PKMYT1, VMA12, YBX2, ZNF544, AP3D1, G6PD, ABHD12B, RPA1, SLC7A4, PKNOX1, ZNF69, SPIN3, CFAP119, LIAT1, GCAT, BRCC3, WNT5B, RAP1GAP2, TMOD2, MYZAP, TMEM59L, TMSB15A, NECAB2, ECSIT, AACS, CYTH2, TEDC1, CPEB3, TTC19, FBXL15, UBOX5, GINS3, BCL11B, USP5, HEXIM1, YIPF2, DDX54, DLEU7, ARL17A, THAP11, TOM1, NUDT21, DGCR2, TEDC2, ZNF780B, EEF2K, SLC9A6, DACT3, INO80C, PRMT1, EIF5, FGF13, FGF9
Column: elife-70779-fig8-data2.xlsx-Raw_enrichment_results-Unnamed_642
Caption: of the adjusted p-value of each term. See also Figure 8—source data 1 and **Figure 8—source data 2**  Enrichment results of the genes in the consensus module (colored ‘turquoise’)

Genes (264): KCTD14, TIAM1, USP10, RNASEH2B, COCH, SLC1A6, ZNF780A, KLHL42, CMIP, BMERB1, C11orf68, ADAMTS10, ARHGEF17, SYT5, ZNF778, INSC, LSM14B, RIMBP2, FBXO27, RASD2, LIAT1, ACTN1, PRC1, ZFP3, ANO4, OPRL1, WSCD2, CORO6, TRMT61A, MIS18A, CCDC34, SYNE4, SEZ6L2, TEF, IKBKG, CCNF, ZNF878, RAI2, AP2A1, WDR24, U2AF1, SLC16A8, RBM11, PIM2, FAM171A1, CA11, TBC1D25, P2RX5, MYO5B, GBF1, ABCD2, SLC8A2, SMPD3, FJX1, KPNB1, ATL1, ADAMTSL2, TMEM223, KRT222, TMLHE, SIN3B, LEO1, PHLDB3, LPCAT4, MED9, CLMP, CDIP1, SLC5A2, DRG2, NUDT21, NANP, SLC35G6, OPA3, PIGS, POLR3E, DPF1, KLHL26, LDOC1, PLCB1, YIPF2, NEURL4, ENO2, NIPA2, NECAB3, ADPRM, EDC4, VAPB, MXRA7, GLYR1, RMI2, ZNF430, RANGRF, MBTPS1, C10orf95, TMEM132C, GPC3, SPINDOC, STRN4, SLC25A14, CENPV, CAMKK1, NTRK3, TMOD2, RBBP9, HIPK4, FAM24B, IL11, ANKRD24, DUSP8, SNAPC2, PKMYT1, TPTE2, PUS7L, ANKRD52, XKR7, SULT1A2, MBD1, TPCN2, ARMC7, RAB40B, DUSP5, GNB1L, CACNA1C, CAMSAP3, RHBDL3, PCP4, CYP46A1, ZBTB45, MLLT1, ATP2A2, RBFOX2, PDCD7, NT5DC3, ZNF821, FAM156A, GLOD4, DCUN1D2, FBXL19, SV2B, EFL1, MAP3K14, PPME1, KCNH3, FXYD7, GNAS, FLYWCH1, BRI3BP, RITA1, TIMM29, CDH13, KIF11, CRY2, GINS1, FBXL14, NUTM2E, GNG7, SLC39A6, PNMA1, ARHGDIA, GALNT16, GINS3, DEGS2, CDH8, APBA2, SPATS2, EID3, ZNF554, NONO, STX1B, USP27X, FZR1, SRP54, TMEM191C, MED31, MEGF8, OGFOD1, TMEM229B, TRIM9, PKD1, CNTN1, B3GAT1, SULT2B1, BLOC1S3, ADGRL1, TBC1D24, TMEM74B, KLHL1, PRKCG, OCRL, SULT1A1, EIF3C, SERGEF, MYO5A, CLPTM1, TFE3, B4GALT5, SLC25A41, FOXK2, CNTNAP1, RTN4R, CTIF, SHOC2, KCNS1, CDKN2D, NALCN, MARCHF9, CDH2, CCDC87, BTBD2, ERC1, KPNA3, PARP6, KCNC2, DACH1, LRIT2, NCR3LG1, METTL2A, INCENP, CCNDBP1, CLDN6, ZSCAN1, ENTPD6, SLC22A17, KCNJ4, ALDH1A2, GRIN2B, ADAD2, HEXIM2, FAAH2, RGS9, TMEM132D, KIF21A, ELL, SACS, CLTCL1, GPR68, ZCCHC2, GALR3, UBE2Z, SPIRE2, AARS1, UPK2, SLC6A4, TUBB4A, TIMP2, PGM2L1, ZNF222, ACAD8, TRIM37, MAPK3, FAM216A, DNMT3B, FASTKD5, RAP1GAP2, SLC37A1, CEP76, CATSPERG, GPRASP1, FLRT3, KISS1R, PLBD2, CCKBR, CSTF2, ACY3
Column: elife-70779-fig8-data2.xlsx-Raw_enrichment_results-Unnamed_643
Caption: of the adjusted p-value of each term. See also Figure 8—source data 1 and **Figure 8—source data 2**  Enrichment results of the genes in the consensus module (colored ‘turquoise’)

Paper: PMC9005191 (part 65 of 167)
